Gene lists read by software from the paper's tables and supplementary files (Rummagene). Names were converted to human gene symbols, whatever the organism studied; row order is not kept.

Genes (1114): A2ML1, ABCA3, ABCD1, ABHD17A, ABLIM2, ABO, ACADS, ACR, ACSF3, ACSS1, ACTL7B, ACTL9, ACTRT2, ADAM11, ADAM8, ADAMTS15, ADAMTSL1, ADAP1, ADARB1, ADARB2, ADCY1, ADCY8, ADD2, ADGRA1, ADGRB1, ADGRB3, ADGRG1, ADGRL4, ADISSP, ADM2, AFAP1L2, AGAP1, AGPAT3, AGRN, AGTR1, AJAP1, AKAP8L, ALDH1A1, ALG10, ALG10B, ALKAL2, ALLC, ALOX12B, ALPG, ALPI, ALX4, ANAPC5, ANGPT4, ANK1, ANKLE2, ANKRD10, ANKRD11, ANKRD30A, ANKRD44, ANKRD46, ANKRD55, ANKRD62, ANKRD9, ANO9, ANXA11, AP3D1, APEH, APLNR, APOB, ARAP2, ARHGAP39, ARHGAP4, ARHGAP40, ARHGAP6, ARHGAP8, ARHGEF1, ARHGEF16, ARHGEF39, ARHGEF4, ARID3A, ARID5A, ARMCX2, ARPP21, ARRDC4, ARX, ASAP3, ASCL2, ASL, ASMT, ASNS, ASS1, ATAD3B, ATG2A, ATG4C, ATP11A, ATP12A, ATP13A1, ATP2A1, ATP2B2, ATP2B3, ATP4A, ATP4B, ATP9B, AXIN1, B3GAT1, B4GALNT1, BAHD1, BAIAP2, BARHL2, BCAN, BCDIN3D, BCKDK, BEND5, BEX2, BFSP1, BLVRB, BLZF1, BRD3OS, BRF1, BRF2, BRINP3, BRSK2, BSX, BTAF1, BTNL9, BUD13, C10orf90, C16orf54, C16orf95, C1QB, C1QL2, C20orf144, C20orf204, C2CD4C, C5orf52, C8B, C8orf82, CA2, CAAP1, CABLES2, CACNA1A, CACNA1E, CACNA1G, CACNA1H, CACNA1I, CACNA2D1, CACNB3, CACTIN, CACUL1, CAMK2B, CAMK2G, CAPG, CAST, CASZ1, CATSPERQ, CBFA2T3, CBX7, CC2D1A, CCDC102A, CCDC120, CCDC185, CCDC200, CCDC88B, CCL25, CCNG1, CD2AP, CD40, CD8A, CDC23, CDH19, CDH22, CDH7, CDH8, CDKN1A, CDX2, CELF6, CELSR1, CEND1, CENPB, CEP112, CEP170B, CES4A, CETN2, CFAP184, CFAP46, CFAP74, CHAD, CHLSN, CHRD, CHRM3, CHST12, CHST3, CHST6, CIB1, CIITA, CIMAP2, CIROZ, CKAP4, CKM, CLCA4, CLDN14, CLDN5, CLIC6, CLRN3, CLSTN2, CLTRN, CLUH, CLVS2, CMTM8, CNNM1, CNOT6, CNPY1, CNTN4, CNTN5, CNTNAP5, COL11A1, COL16A1, COL18A1, COL21A1, COL22A1, COL23A1, COL5A1, COL6A1, COL6A2, COLEC11, CPLX2, CPQ, CPSF4L, CRAT, CRB1, CRHBP, CRMP1, CRTAC1, CRTC1, CRYBA2, CT47A12, CT47A3, CT47A9, CT47B1, CTDP1, CTIF, CTNND1, CTTN, CWF19L1, CWH43, CXCL13, CXCR5, CYLC2, CYP11B2, CYP26B1, CYP2S1, CYP2W1, CYP4F2, CYTH4, D2HGDH, DAAM2, DAPK1, DCAF4L2, DCPS, DCTD, DDX18, DDX25, DEF8, DEGS2, DHRS4, DHX37, DHX40, DIO3, DIP2A, DIP2C, DIPK1C, DIRAS1, DISP3, DIXDC1, DLGAP3, DLX4, DLX5, DMBX1, DMRTA1, DMRTB1, DNAAF5, DNER, DOK7, DPY19L2, DSC2, DUSP22, DUSP9, EBF2, ECT2L, EDARADD, EDIL3, EDN2, EEF1A2, EFR3A, EGFL7, EHMT1, EID1, EIF2A, EIF5, ELAVL2, ELFN1, ELL, ELN, ELOVL3, EMB, EMC6, EN2, ENGASE, ENOX1, ENTPD8, EPHA10, EPHA8, EPHB1, EPPK1, EPS8L2, ERCC6L2, ERICH1, ESRRA, ETV4, EVPLL, EXOC2, FAM131A, FAM133B, FAM163B, FAM167A, FAM174A, FAM177A1, FAM181B, FAM184B, FAM187B, FAM222A, FAM229B, FAM241B, FAM3A, FAM53A, FASN, FBL, FBLN1, FBN3, FBRSL1, FBXO27, FBXO39, FBXO45, FCHO2, FEM1A, FES, FEZF1, FFAR4, FGF3, FGFRL1, FHDC1, FHIT, FIBCD1, FIGN, FLII, FLT4, FOXC1, FOXD4L5, FOXK2, FOXP1, FREM3, FRG1, FRMD4B, FRMPD3, FSCB, FSD1, FTHL17, FURIN, FXYD3, FZD9, GABRA3, GABRA5, GABRP, GAD1, GADD45B, GAGE1, GAGE12D, GAGE12G, GAK, GALNT9, GALNTL6, GALR1, GARIN1A, GATA5, GATAD2B, GCNT1, GDF5, GFOD1, GFRA2, GFRA4, GGACT, GGN, GHRHR, GJB6, GLI3, GLT1D1, GNA12, GNAI1, GNAT1, GNAZ, GNB2, GNGT2, GNPTG, GP9, GPC1, GPC4, GPD2, GPR35, GPR75, GREB1, GREB1L, GRIA2, GRID2IP, GRIK3, GRIN2A, GRIN3B, GRIP2, GRK6, GRK7, GRM3, GSC, GSE1, GTSF1, GYPC, H1-10, HAP1, HAPLN4, HAPSTR1, HCCS, HCN1, HCN2, HDAC4, HDAC5, HDGFL2, HEXD, HEYL, HIF1AN, HIP1, HIP1R, HIPK3, HIPK4, HMGCLL1, HOXC12, HPCAL1, HPN, HPS3, HS3ST1, HS3ST2, HS3ST4, HS6ST2, HSPA4, HSPG2, HTN3, HTR1A, HTR1B, HTR7, HUWE1, IARS1, ICOS, IDH2, IFNL2, IGF2, IGFBP7, IGSF21, IHO1, ILDR2, IMPA2, INO80, INTS1, IPMK, IRF2BP1, IRF4, IRX1, IRX2, ITGB2, ITPRIP, ITSN1, JAKMIP3, KANK1, KAZALD1, KBTBD12, KCNA10, KCNA4, KCNAB1, KCND2, KCNG2, KCNH2, KCNH8, KCNJ18, KCNJ4, KCNK17, KCNK9, KCNQ1, KCNQ2, KCNT1, KCP, KCTD11, KIAA0319L, KIAA1671, KIF19, KIF21A, KIF26A, KIF3C, KLHL13, KLHL30, KLHL41, KLHL6, KLK6, KRT76, KRT78, KRT9, KRTAP10-1, KSR2, LAMA2, LAMP1, LAPTM4A, LCN1, LDB2, LDHB, LDLR, LEP, LGALS3BP, LHB, LHFPL6, LHX3, LHX5, LIMCH1, LINGO1, LIX1, LLGL2, LMAN1L, LMF1, LMTK3, LMX1B, LRFN1, LRFN5, LRP12, LRP5, LRPAP1, LRRC4C, LRRN4, LSP1, LTBP1, LTBR, LUZP2, LY6K, LY86, LYPD6, LYPLA1, M1AP, MAD1L1, MAGEE1, MALL, MAMLD1, MAN2A1, MANEA, MANF, MAP1LC3A, MAP1LC3C, MAP2, MAP2K3, MAP2K7, MAP3K7, MARCHF8, MARCO, MATN4, MBD3, MBOAT1, MCF2L, MCF2L2, MCUR1, MDGA2, MEF2A, MEF2D, MEFV, MEI1, MEI4, MFGE8, MIB1, MIB2, MICALL1, MICALL2, MKI67, MMP15, MMUT, MN1, MNS1, MOB2, MOK, MORF4L1, MPC1, MPP2, MPRIP, MR1, MROH5, MRPL27, MRPL4, MSI1, MTA1, MTERF2, MTG2, MUC5B, MVB12B, MYCL, MYF5, MYO18A, MYT1L, N4BP2, NAF1, NANOS2, NAP1L5, NAT10, NBEA, NCCRP1, NCLN, NCOR2, NDUFAB1, NEIL3, NELFA, NELL1, NEXMIF, NFATC1, NFIC, NHERF1, NIFK, NIPAL4, NISCH, NKAIN4, NKX2-2, NKX2-3, NKX6-2, NLRC3, NMBR, NOG, NOL4, NPSR1, NR0B1, NR1H2, NR5A1, NRARP, NRXN1, NT5C1B-RDH14, NTN5, NTSR1, NUDT10, NUDT18, NWD2, NXF3, NYX, OBP2B, OCA2, ODC1, OGDHL, OLFM3, ONECUT3, OPRK1, OPRM1, OR10G7, OR11H1, OR4F21, ORAI3, OS9, OSBP2, OSBPL5, OTOG, OTUB1, OTULINL, OXGR1, P2RX5, PABPC3, PAQR9, PARP11, PARP12, PAX2, PAX3, PAX7, PAX9, PCCA, PCDH10, PCDH7, PCDH8, PCDHA10, PCDHA11, PCDHA13, PCDHA7, PCDHB7, PCDHGA11, PCDHGB4, PCLO, PCNT, PCNX1, PCNX2, PCP4L1, PCSK2, PDCD2, PDE4C, PDE4D, PDE6B, PDE9A, PDIA2, PDIA5, PDK2, PDS5A, PDXK, PEMT, PGF, PGR, PGRMC1, PHB1, PHETA1, PHTF1, PHYHD1, PHYHIPL, PIEZO1, PIN4, PITX2, PKD1L1, PLA2G4A, PLA2G4B, PLAAT2, PLAC8, PLCXD1, PLD5, PLEC, PLEKHG4B, PLPP3, PLS3, PLXNA1, PLXNB1, PLXNB2, PLXND1, PMEPA1, PNLIPRP2, PNPLA5, PNRC1, PODNL1, POLD1, POLR3E, POM121L12, POP7, PPM1F, PPP1R14C, PPP2R2B, PPP6R2, PPP6R3, PRAC1, PRKAG2, PRKCZ, PRM3, PRODH2, PROX1, PROZ, PRR11, PRR15, PRR20C, PRRG1, PSAT1, PSKH2, PSMG2, PSPN, PTCH1, PTGDS, PTGIS, PTGR3, PTK7, PTPN18, PTPN4, PTPN5, PTPRD, PTPRF, PTPRS, PVALEF, PWWP3A, PXN, PYCARD, PYGB, QKI, QPRT, QRFP, R3HCC1, RAB20, RAB40C, RAB5B, RABL6, RADIL, RAG2, RALGAPA2, RALYL, RANBP9, RANGAP1, RAP1GAP2, RAP2A, RAP2B, RAPGEF5, RAPGEF6, RAPSN, RARRES2, RASA3, RASGEF1C, RBM26, RBM33, RCAN2, RCAN3, REEP3, REEP4, RELT, REM2, RFX7, RGMA, RGN, RGS3, RGS7, RHCG, RHO, RHOBTB2, RIMBP2, RIMS1, RNF122, RNF123, RNF130, RNF183, RNF223, ROBO2, ROBO3, RP1L1, RPGRIP1L, RREB1, RSPH14, RSRP1, RTN4RL1, RUBCNL, RUNX1, RUNX3, RXFP1, RXRA, RYR1, S1PR4, SALL3, SAP25, SARS2, SAXO1, SBF1, SBF2, SBNO2, SCAPER, SCFD2, SDK1, SEC14L4, SEC14L6, SEC61G, SECTM1, SEMA3G, SEPTIN9, SETD1B, SFRP5, SFXN1, SGCZ, SH2D1B, SH2D4B, SH3D19, SH3TC1, SH3YL1, SHANK2, SHC4, SHH, SHISA3, SHROOM2, SHTN1, SIX4, SLA2, SLC15A1, SLC16A2, SLC17A9, SLC1A6, SLC20A2, SLC22A1, SLC22A11, SLC22A3, SLC25A10, SLC25A34, SLC25A47, SLC25A51, SLC29A4, SLC2A6, SLC38A11, SLC38A2, SLC39A10, SLC47A1, SLC4A3, SLC5A5, SLC5A7, SLC6A19, SLC6A4, SLC7A14, SLC9A8, SLCO6A1, SMAP2, SMG6, SMIM11, SMOC2, SNED1, SNTG1, SNX16, SNX22, SORCS1, SOX1, SOX15, SOX4, SOX5, SP140L, SP4, SPAG6, SPATA31H1, SPECC1, SPESP1, SPHK1, SPINT4, SPMIP6, SPPL2B, SPRY2, SPRY3, SPSB1, SRC, SRL, SRPRB, SSR1, SSTR5, ST6GALNAC1, ST8SIA1, ST8SIA3, STAU2, STK32C, SULT4A1, SUN2, SUPT20H, SURF6, SYBU, SYNJ2, SYT1, SYTL1, SZRD1, TAF9B, TAFA4, TAFA5, TARS3, TBC1D16, TBC1D5, TBC1D9B, TBCD, TBX1, TBX15, TCF3, TCFL5, TCHHL1, TDRD5, TEKTL1, TET3, TEX101, TEX19, TFAP2B, TFAP2E, THEMIS2, THOP1, THSD7B, THY1, TIGD3, TJP3, TLE2, TLE3, TLX1, TMED4, TMEM130, TMEM132B, TMEM132C, TMEM132D, TMEM174, TMEM18, TMEM192, TMEM200B, TMEM248, TMEM71, TMEM9B, TMPRSS2, TMTC2, TNFRSF11A, TNFSF11, TNIP2, TNK2, TNNI1, TNRC18, TNS1, TOB2, TOP1MT, TP53TG3, TP73, TPK1, TPO, TPRG1L, TPRX1, TRAF7, TRARG1, TRHR, TRIM29, TRIM59, TRIM62, TRIM8, TRIML1, TRIOBP, TRIP12, TRIP6, TRPM2, TRPM3, TRPM4, TRPM5, TSC2, TSNARE1, TTBK1, TTC34, TTLL2, TTYH3, TUBG2, TVP23A, TWIST2, UBAC1, UBALD1, UBE2I, UBE3C, UBTD2, UNC13B, UNC5A, UNC5D, UNCX, UQCR10, USP29, UTS2, VAPA, VDAC3, VGLL4, VIPR2, VMAC, VPS18, VRTN, VSX2, VWC2, VWF, WASL, WDFY3, WDFY4, WDR11, WDR18, WDR37, WDR38, WDR45B, WFS1, WNK2, WNT2, WNT7B, WRAP73, WSB1, WSCD1, WT1, WWTR1, XRN2, YBX2, YTHDC2, YY1, ZAN, ZBBX, ZBTB17, ZBTB43, ZBTB7B, ZBTB7C, ZC4H2, ZDHHC22, ZDHHC8, ZFAND3, ZFP42, ZIC3, ZIC4, ZNF208, ZNF23, ZNF232, ZNF275, ZNF302, ZNF331, ZNF354C, ZNF365, ZNF366, ZNF410, ZNF44, ZNF492, ZNF500, ZNF517, ZNF57, ZNF574, ZNF579, ZNF627, ZNF629, ZNF708, ZNF716, ZNF747, ZNF750, ZNF786, ZNF80, ZNF804A, ZNF804B, ZNF808, ZNF835, ZNF853, ZNF875, ZNF98, ZNRF4, ZPBP2, ZSCAN1, ZSWIM2, ZSWIM4, ZSWIM8, ZSWIM9, ZXDA
Column: 12931_2021_1617_MOESM1_ESM.xlsx-TBX4-ENSEMBL
Caption: sequencing of both samples along with DNA from the non-immunoprecipitated input. A total of **1**  Additional file 1: Enriched binding sites for TBX2 and TBX4 determined by ChIP-seq analysis in IMR-90 cells

Genes (1126): A2ML1, ABCA3, ABCD1, ABHD17A, ABLIM2, ABO, ACADS, ACR, ACSF3, ACSS1, ACTL7B, ACTL9, ACTRT2, ADAM11, ADAM8, ADAMTS15, ADAMTSL1, ADAP1, ADARB1, ADARB2, ADCY1, ADCY8, ADD2, ADGRA1, ADGRB1, ADGRB3, ADGRG1, ADGRL4, ADISSP, ADM2, AFAP1L2, AGAP1, AGPAT3, AGRN, AGTR1, AJAP1, AKAP8L, ALDH1A1, ALG10, ALG10B, ALKAL2, ALLC, ALOX12B, ALPG, ALPI, ALX4, ANAPC5, ANGPT4, ANK1, ANKLE2, ANKRD10, ANKRD11, ANKRD30A, ANKRD44, ANKRD46, ANKRD55, ANKRD62, ANKRD9, ANO9, ANXA11, AP3D1, APEH, APLNR, APOB, ARAP2, ARHGAP39, ARHGAP4, ARHGAP40, ARHGAP6, ARHGAP8, ARHGEF1, ARHGEF16, ARHGEF39, ARHGEF4, ARID3A, ARID5A, ARMCX2, ARPP21, ARRDC4, ARX, ASAP3, ASCL2, ASL, ASMT, ASNS, ASS1, ATAD3B, ATG2A, ATG4C, ATP11A, ATP12A, ATP13A1, ATP2A1, ATP2B2, ATP2B3, ATP4A, ATP4B, ATP9B, AXIN1, B3GAT1, B4GALNT1, BAHD1, BAIAP2, BARHL2, BCAN, BCDIN3D, BCKDK, BEND5, BEX2, BFSP1, BLVRB, BLZF1, BRD3OS, BRF1, BRF2, BRINP3, BRSK2, BSX, BTAF1, BTNL9, BUD13, C10orf90, C16orf54, C16orf95, C1QB, C1QL2, C20orf144, C20orf204, C2CD4C, C5orf52, C8B, C8orf82, CA2, CAAP1, CABLES2, CACNA1A, CACNA1E, CACNA1G, CACNA1H, CACNA1I, CACNA2D1, CACNB3, CACTIN, CACUL1, CAMK2B, CAMK2G, CAPG, CAST, CASZ1, CATSPERQ, CBFA2T3, CBX7, CC2D1A, CCDC102A, CCDC120, CCDC185, CCDC200, CCDC88B, CCL25, CCNG1, CD2AP, CD40, CD8A, CDC23, CDH19, CDH22, CDH7, CDH8, CDKN1A, CDX2, CELF6, CELSR1, CEND1, CENPB, CEP112, CEP170B, CES4A, CETN2, CFAP184, CFAP46, CFAP74, CHAD, CHLSN, CHRD, CHRM3, CHST3, CHST6, CIB1, CIITA, CIMAP2, CIROZ, CKAP4, CKM, CLCA4, CLDN14, CLDN5, CLIC6, CLRN3, CLSTN2, CLTRN, CLUH, CLVS2, CMTM8, CNNM1, CNOT6, CNPY1, CNTN4, CNTN5, CNTNAP5, COL11A1, COL16A1, COL18A1, COL21A1, COL22A1, COL23A1, COL5A1, COL6A1, COL6A2, COLEC11, CPLX2, CPQ, CPSF4L, CRAT, CRB1, CRHBP, CRMP1, CRTAC1, CRTC1, CRYBA2, CT47A12, CT47A3, CT47A9, CT47B1, CTDP1, CTIF, CTNND1, CTTN, CWF19L1, CWH43, CXCL13, CXCR5, CYLC2, CYP11B2, CYP26B1, CYP2S1, CYP2W1, CYP4F2, CYTH4, D2HGDH, DAAM2, DAPK1, DCAF4L2, DCPS, DCTD, DDX18, DDX25, DEF8, DEGS2, DHRS4, DHX37, DHX40, DIO3, DIP2A, DIP2C, DIPK1C, DIRAS1, DISP3, DIXDC1, DLGAP3, DLX4, DLX5, DMBX1, DMRTA1, DMRTB1, DNAAF5, DNER, DOK7, DPY19L2, DSC2, DUSP22, DUSP9, EBF2, ECT2L, EDARADD, EDIL3, EDN2, EEF1A2, EFR3A, EGFL7, EHMT1, EID1, EIF2A, EIF5, ELAVL2, ELFN1, ELL, ELN, ELOVL3, EMB, EMC6, EN2, ENGASE, ENOX1, ENTPD8, EPHA10, EPHA8, EPHB1, EPPK1, EPS8L2, ERCC6L2, ERICH1, ESRRA, ETV4, EVPLL, EXOC2, FAM131A, FAM133B, FAM163B, FAM167A, FAM174A, FAM177A1, FAM181B, FAM184B, FAM187B, FAM222A, FAM229B, FAM241B, FAM3A, FAM53A, FASN, FBL, FBLL1, FBLN1, FBN3, FBRSL1, FBXO27, FBXO39, FBXO45, FCHO2, FEM1A, FES, FEZF1, FFAR4, FGF3, FGFRL1, FHDC1, FHIT, FIBCD1, FIGN, FIGNL2, FLII, FLT4, FOXC1, FOXD4L5, FOXK2, FOXP1, FREM3, FRG1, FRMD4B, FRMPD3, FSCB, FSD1, FTHL17, FURIN, FXYD3, FZD9, GABRA3, GABRA5, GABRP, GAD1, GADD45B, GAGE1, GAGE12D, GAGE12G, GAK, GALNT9, GALNTL6, GALR1, GARIN1A, GATA5, GATAD2B, GCNT1, GDF5, GFOD1, GFRA2, GFRA4, GGACT, GGN, GHRHR, GJB6, GLI3, GLT1D1, GNA12, GNAI1, GNAT1, GNAZ, GNB2, GNGT2, GNPTG, GP9, GPC1, GPC4, GPD2, GPR35, GPR75, GREB1, GREB1L, GRIA2, GRID2IP, GRIK3, GRIN2A, GRIN3B, GRIP2, GRK6, GRK7, GRM3, GSC, GSE1, GTSF1, GYPC, H1-10, HAP1, HAPLN4, HAPSTR1, HCCS, HCN1, HCN2, HDAC4, HDAC5, HDGFL2, HEXD, HEYL, HIF1AN, HIP1, HIP1R, HIPK3, HIPK4, HMGCLL1, HOXC12, HPCAL1, HPN, HPS3, HS3ST1, HS3ST2, HS3ST4, HS6ST2, HSPA4, HSPG2, HTN3, HTR1A, HTR1B, HTR7, HUWE1, IARS1, ICOS, IDH2, IFNL2, IGF2, IGFBP7, IGSF21, IHO1, ILDR2, IMPA2, INO80, INTS1, IPMK, IRF2BP1, IRF4, IRX1, IRX2, ITGB2, ITPRIP, ITSN1, JAKMIP3, KANK1, KAZALD1, KBTBD12, KCNA10, KCNA4, KCNAB1, KCND2, KCNG2, KCNH2, KCNH8, KCNJ18, KCNJ4, KCNK17, KCNK9, KCNQ1, KCNQ2, KCNT1, KCP, KCTD11, KIAA0319L, KIAA1671, KIF19, KIF21A, KIF26A, KIF3C, KLHL13, KLHL30, KLHL41, KLHL6, KLK6, KRT76, KRT78, KRT9, KRTAP10-1, KSR2, LAMA2, LAMP1, LAPTM4A, LCN1, LCOR, LDB2, LDHB, LDLR, LEP, LGALS3BP, LHB, LHFPL6, LHX3, LHX5, LIMCH1, LINGO1, LIX1, LLGL2, LMAN1L, LMF1, LMTK3, LMX1B, LRFN1, LRFN5, LRP12, LRP5, LRPAP1, LRRC4C, LRRN4, LSP1, LTBP1, LTBR, LUZP2, LY6K, LY86, LYPD6, LYPLA1, M1AP, MAD1L1, MAGEE1, MALL, MAMLD1, MAN2A1, MANEA, MANF, MAP1LC3A, MAP1LC3C, MAP2, MAP2K3, MAP2K7, MAP3K7, MARCHF8, MARCO, MATN4, MBD3, MBOAT1, MCF2L, MCF2L2, MCUR1, MDGA2, MEF2A, MEF2D, MEFV, MEI1, MEI4, MFGE8, MIB1, MIB2, MICALL1, MICALL2, MKI67, MMP15, MMUT, MN1, MNS1, MOB2, MOK, MORF4L1, MPC1, MPP2, MPRIP, MR1, MROH5, MRPL27, MRPL4, MSI1, MTA1, MTERF2, MTG2, MUC5B, MVB12B, MYCL, MYF5, MYO18A, MYT1L, N4BP2, NAF1, NANOS2, NAP1L5, NAT10, NBEA, NCCRP1, NCLN, NCOR2, NDUFAB1, NEIL3, NELFA, NELL1, NEXMIF, NFATC1, NFIC, NHERF1, NIFK, NIPAL4, NISCH, NKAIN3, NKAIN4, NKX2-2, NKX2-3, NKX6-2, NLRC3, NMBR, NOG, NOL4, NPSR1, NR0B1, NR1H2, NR5A1, NRARP, NRXN1, NT5C1B-RDH14, NTN5, NTSR1, NUDT10, NUDT18, NWD2, NXF3, NYX, OBP2B, OCA2, ODC1, OGDHL, OLFM3, ONECUT3, OPRK1, OPRM1, OR10G7, OR11H1, OR4F16, OR4F21, ORAI3, OS9, OSBP2, OSBPL5, OTOG, OTUB1, OTULINL, OXGR1, P2RX5, PABPC3, PAQR9, PARP11, PARP12, PAX2, PAX3, PAX7, PAX9, PCCA, PCDH10, PCDH7, PCDH8, PCDHA10, PCDHA11, PCDHA13, PCDHA7, PCDHB7, PCDHGA11, PCDHGB4, PCLO, PCNT, PCNX1, PCNX2, PCP4L1, PCSK2, PDCD2, PDE4C, PDE4D, PDE6B, PDE9A, PDIA2, PDIA5, PDK2, PDS5A, PDXK, PEMT, PGF, PGR, PGRMC1, PHB1, PHETA1, PHTF1, PHYHD1, PHYHIPL, PIEZO1, PIN4, PITX2, PKD1L1, PLA2G4A, PLA2G4B, PLAAT2, PLAC8, PLCXD1, PLD5, PLEC, PLEKHG4B, PLPP3, PLS3, PLXNA1, PLXNB1, PLXNB2, PLXND1, PMEPA1, PNLIPRP2, PNPLA5, PNRC1, PODNL1, POLD1, POLR3E, POM121L12, POP7, POTEA, PPM1F, PPP1R14C, PPP2R2B, PPP4R3C, PPP6R2, PPP6R3, PRAC1, PRKAG2, PRKCZ, PRM3, PRODH2, PROX1, PROZ, PRR11, PRR15, PRR20C, PRR23E, PRRC2B, PRRG1, PSAT1, PSKH2, PSMG2, PSPN, PTCH1, PTGDS, PTGIS, PTGR3, PTK7, PTPN18, PTPN4, PTPN5, PTPRD, PTPRF, PTPRS, PVALEF, PXN, PYCARD, PYGB, QKI, QPRT, QRFP, R3HCC1, RAB20, RAB40C, RAB5B, RABL6, RADIL, RAG2, RALGAPA2, RALYL, RANBP9, RANGAP1, RAP1GAP2, RAP2A, RAP2B, RAPGEF5, RAPGEF6, RAPSN, RARRES2, RASA3, RASGEF1C, RBM26, RBM33, RCAN2, RCAN3, REEP3, REEP4, RELT, REM2, RFX7, RGMA, RGN, RGS3, RGS7, RHCG, RHO, RHOBTB2, RIMBP2, RIMS1, RNF122, RNF123, RNF130, RNF183, RNF223, ROBO2, ROBO3, RP1L1, RPGRIP1L, RREB1, RSPH14, RSRP1, RTN4RL1, RUBCNL, RUNX1, RUNX3, RXFP1, RXRA, RYR1, S1PR4, SALL3, SAP25, SARS2, SAXO1, SBF1, SBF2, SBNO2, SCAPER, SCFD2, SDK1, SEC14L4, SEC14L6, SEC61G, SECTM1, SEMA3G, SEPTIN9, SETD1B, SFRP5, SFXN1, SGCZ, SH2D1B, SH2D4B, SH3D19, SH3TC1, SH3YL1, SHANK2, SHANK3, SHC4, SHH, SHISA3, SHROOM2, SHTN1, SIX4, SLA2, SLC15A1, SLC16A2, SLC17A9, SLC1A6, SLC20A2, SLC22A1, SLC22A11, SLC22A3, SLC25A10, SLC25A34, SLC25A47, SLC25A51, SLC29A4, SLC2A6, SLC38A11, SLC38A2, SLC39A10, SLC47A1, SLC4A3, SLC5A5, SLC5A7, SLC6A19, SLC6A4, SLC7A14, SLC9A8, SLCO6A1, SMAP2, SMG6, SMIM10L2A, SMIM11, SMOC2, SNED1, SNTG1, SNX16, SNX22, SORCS1, SOX1, SOX15, SOX4, SOX5, SP140L, SP4, SPAG6, SPATA31H1, SPECC1, SPESP1, SPHK1, SPINT4, SPMIP6, SPPL2B, SPRY2, SPRY3, SPSB1, SRC, SRL, SRPRB, SSR1, SSTR5, ST6GALNAC1, ST8SIA1, ST8SIA3, STAU2, STK32C, SULT4A1, SUN2, SUPT20H, SURF6, SYBU, SYNE3, SYNJ2, SYT1, SYTL1, SZRD1, TAF9B, TAFA4, TAFA5, TARS3, TBC1D16, TBC1D5, TBC1D9B, TBCD, TBX1, TBX15, TCF3, TCFL5, TCHHL1, TDRD5, TEKTL1, TET3, TEX101, TEX19, TFAP2B, TFAP2E, THEMIS2, THOP1, THSD7B, THY1, TIGD3, TJP3, TLE2, TLE3, TLX1, TMED4, TMEM130, TMEM132B, TMEM132C, TMEM132D, TMEM174, TMEM18, TMEM192, TMEM200B, TMEM248, TMEM71, TMEM8B, TMEM9B, TMPRSS2, TMTC2, TNFRSF11A, TNFSF11, TNIP2, TNK2, TNNI1, TNRC18, TNS1, TOB2, TOP1MT, TP53TG3, TP73, TPK1, TPO, TPRG1L, TPRX1, TRAF7, TRARG1, TRHR, TRIM29, TRIM59, TRIM62, TRIM8, TRIML1, TRIOBP, TRIP12, TRIP6, TRPM2, TRPM3, TRPM4, TRPM5, TSC2, TSNARE1, TTBK1, TTC34, TTLL2, TTYH3, TUBG2, TVP23A, TWIST2, UBAC1, UBALD1, UBE2I, UBE3C, UBTD2, UNC13B, UNC5A, UNC5D, UNCX, UQCR10, USP29, UTS2, VAPA, VDAC3, VGLL4, VIPR2, VMAC, VPS18, VRTN, VSX2, VWC2, VWF, WASL, WDFY3, WDFY4, WDR11, WDR18, WDR37, WDR38, WDR45B, WFS1, WNK2, WNT2, WNT7B, WRAP73, WSB1, WSCD1, WT1, WWTR1, XRN2, YBX2, YTHDC2, YY1, ZAN, ZBBX, ZBTB17, ZBTB43, ZBTB7B, ZBTB7C, ZC4H2, ZDHHC22, ZDHHC8, ZFAND3, ZFP42, ZIC3, ZIC4, ZNF208, ZNF23, ZNF232, ZNF275, ZNF302, ZNF331, ZNF354C, ZNF365, ZNF366, ZNF410, ZNF44, ZNF487, ZNF492, ZNF500, ZNF517, ZNF57, ZNF574, ZNF579, ZNF627, ZNF629, ZNF708, ZNF716, ZNF747, ZNF750, ZNF786, ZNF80, ZNF804A, ZNF804B, ZNF808, ZNF835, ZNF853, ZNF875, ZNF98, ZNRF4, ZPBP2, ZSCAN1, ZSWIM2, ZSWIM4, ZSWIM8, ZSWIM9, ZXDA
Column: 12931_2021_1617_MOESM1_ESM.xlsx-TBX4-SYMBOL

Genes (190): ALX3, ASCL1, ATF7, BARHL2, BARX1, BATF3, BHLHE40, BSX, CDX1, CEBPD, CENPB, CLOCK, CREB1, DLX6, E2F4, E2F6, EGR4, EHF, ELF4, ELF5, ELK4, EMX1, EMX2, EN1, ERG, ESX1, ETS1, ETV6, EVX1, EVX2, FIGLA, FOXB1, FOXC1, FOXC2, FOXD1, FOXD2, FOXG1, FOXI1, FOXK1, FOXK2, FOXO3, FOXO4, FOXO6, FOXP1, FOXP2, FOXP3, GATA6, GBX1, GBX2, GSC, GSC2, GSX1, GSX2, HESX1, HEY1, HEY2, HIF1A, HNF1A, HNF1B, HOXA10, HOXA13, HOXA2, HOXA5, HOXB13, HOXB2, HOXB3, HOXC10, HOXC11, HOXC13, HOXD11, HOXD13, ID4, IRF1, IRF7, ISX, KLF14, KLF16, KLF4, KLF5, KLF9, LBX2, LHX2, LHX9, LMX1A, LMX1B, MAX, MEF2A, MEF2B, MEF2C, MEF2D, MEOX1, MEOX2, MGA, MIXL1, MLX, MLXIPL, MNT, MNX1, MSX1, MSX2, MXI1, MYC, MYCN, MZF1, NEUROD1, NFAT5, NFATC1, NFATC2, NFATC3, NHLH1, NKX6-1, NKX6-2, NOTO, NR3C1, NR3C2, ONECUT2, ONECUT3, OTX2, PAX4, PDX1, PHOX2A, PITX3, POU1F1, POU2F1, POU2F2, POU3F1, POU3F2, POU3F3, POU4F1, POU4F2, POU4F3, POU5F1, POU5F1B, POU6F1, POU6F2, PROP1, PRRX1, RAX, RAX2, RBPJ, REST, RFX2, RFX3, RFX4, RUNX1, SHOX, SIX2, SNAI2, SOX10, SOX13, SOX15, SP1, SP2, SP3, SP8, SPDEF, SPIB, SPIC, SREBF2, SRY, STAT1, STAT3, TBP, TBR1, TBX15, TBX2, TBX20, TBX21, TBX4, TBX5, TCF3, TCF4, TCF7L2, TEAD1, TEAD2, TEAD4, TFDP1, UNCX, VAX1, VAX2, VDR, VENTX, VSX1, VSX2, ZBTB7A, ZEB1, ZNF143, ZNF263, ZNF354C, ZNF384
Column: 12931_2021_1617_MOESM3_ESM.xlsx-TBX2_enriched_known_motifs-motif_alt_ID
Caption: the relatively short motifs, the most significant were CNGGRA, CTCCWCAC, and AATGGCGT observed in 1**3**  Additional file 3: The list of known motifs enriched within TBX2 and TBX4 100 nt peak summits. Analysis was performed using AME tool. Only motifs with enrichment E-values no greater than 10 was reported (the E-value is the motif p-value multiplied by the number motifs in the input)

Genes (42): ASCL1, E2F4, E2F6, EGR4, EHF, ELF4, ELF5, FIGLA, HOXB13, ID4, KLF9, MEF2A, MEF2B, MEF2C, MEF2D, NFATC1, NFATC2, NHLH1, NRF1, PROP1, RBPJ, REST, RFX4, SOX15, SP3, SP8, SPDEF, STAT3, TBR1, TBX15, TBX2, TBX20, TBX21, TBX4, TBX5, TCF3, TCF4, TEAD1, TEAD2, TFDP1, ZBTB7A, ZNF354C
Column: 12931_2021_1617_MOESM3_ESM.xlsx-TBX4_enriched_known_motifs-motif_alt_ID

Paper: PMC7818749
